Paper: PMC11014553
Source: Rummagene, which extracts columns of genes from supplementary tables. Genes are given as human symbols even where the study used another organism, and not in the table's order.

Column: media-2.docx-2-Unnamed_0
Genes (353): BTG2 LDLRAD4 RPS26 RUNX1 MZT2A INPP4B ABRACL PLCL1 RPL27A SARAF TSC22D3 ARID5B PCBP3 NFATC1 SERF2 SELENOH ADAM19 UBA52 H1-4 TMBIM6 JAK3 GMFG RPLP1 KRT10 ZC3H12D CCR7 TSHZ2 CDKN1A ELAPOR2 CTSW TNFSF8 TLE5 CTLA4 BAZ1A GPCPD1 FXYD5 RPL22 PHLDB3 LAMTOR4 DRAP1 KLHL5 FKBP5 RPL19 RPL23 SLAMF1 STAT3 CCR4 H1-3 ACTB CMTM8 LTB SUMO2 MYL12A EIF3K FURIN CTSL RPS20 CMSS1 TLK1 ICAM2 OGDH TSTD1 ITM2A BIRC3 RPL4 NSMCE3 SERINC5 SNX9 TSPO SLC25A6 COTL1 H1-2 ID2 IRS2 JUNB PPDPF FRMD4A RPL37A FMN1 MYL12B FYB1 RPL15 RPL36 RPS29 CCR6 ESYT2 TNFAIP8 TNIK ZBTB24 EMP3 NDUFV2 RPL36A MT-ND4 GZMA LGALS8 MAP3K1 SH3BGRL3 SH3TC1 IFITM2 OCIAD2 SRP9 PPP1R15A MT-ND3 UXS1 EIF3G RPL13 RPL10 ZEB2 PRELID1 MT-ND2 RPS4X FAAH2 AHR CD5 RAC2 FOSB ARL4C MT-CYB RPS3A TBL1X ARPC3 RPS18 RHOH CYTH1 ZSWIM4 ABTB3 PELI1 TOMM20 RPS8 SELENOW GNAQ RPS11 METTL8 KRAS TNFRSF18 MT-CO3 EIF3E CORO1B EIF3F TAF4B CBLB GIMAP4 RGS10 CYLD FAM107B YWHAB TMA7 STAM P2RY10 BATF IL32 RPL8 TANK TPT1 NFE2L3 SOCS3 CIB1 ANK3 TPM4 RPS6 BRK1 GPRIN3 TNFRSF4 ATRAID CYTIP CLEC2D MT-CO2 RPL30 RCAN3 CD52 MT-ND5 PFN1 NR3C1 ATP6V1F RPL32 FAM89B S1PR1 CCL5 RPSA AUTS2 ETV6 PRDX2 NOP53 FTH1 IL2RG LRIG1 RPL5 TNFSF13B CNST UBE2D2 YPEL3 AOAH ITGB1 BORCS5 KDSR EEF1D ATP5MC2 CD3D HIVEP1 TRAPPC1 NAB1 SLCO3A1 EID1 GPX4 RPL38 CD37 MYL6 CD8A TAB2 LAT PPA1 RPL37 GIMAP7 SELL DNPH1 ARL6IP4 KLF2 PASK MAL EVI2A TET2 MAP3K4 APRT HNRNPA1 FOS SESN3 ICOS RNASET2 CCL4 RPL18 H3C4 TNFRSF25 ZNF331 TBC1D4 TTC39C SPOCK2 ARHGAP10 AQP3 S100A11 METRNL CSGALNACT1 DUSP16 MT-ND1 MAST4 MTMR6 BTF3 CD4 PPP1CB GPSM3 ARPC1B RPL9 LDHB ANP32B RPS19 SLC7A5 CDKN1B IRF2BP2 ADAM12 ZNRF1 TMSB4X LIMS1 SLC2A3 PLCB1 RPL7 AP3M2 COMMD6 TRAF3 CD69 RPL13A PARP8 NDUFS5 MBP MFHAS1 NKG7 LEF1 ARHGAP26 CD2 SLC35F1 RPL29 S100A4 HINT1 MAF RPL11 RPS16 RPLP2 RPS23 RPL3 EML4 SIK3 RACK1 TMEM14B TMEM219 NACA ITPKB ACTG1 CTSB CST7 RORA SAMD12 EEF1B2 USP3 CAPG MT-CO1 GPR183 RPL7A PAG1 ANKRD12 CD28 ISCU NDFIP1 PFKFB3 TMEM123 MT-ATP6 RPL27 TMEM243 AGPAT5 TRAF1 JAZF1 RHOG GZMK IL4I1 RPL21 TMEM156 PTPN13 H2AC20 CD48 EEF1A1 SPTBN1 ZNF706 ERO1A CLIC1 RPS9 EEF2 CRTC3 ABCC1 ARID5A TOMM7 PGAP1 PKIA MGAT4A VAMP8 H3-3A HIF1A MORC3 CCM2 RPL31 TIAM1 PRKCA RPS2 SEPTIN6 RALGAPA1 HMGN1 STING1

Column: media-2.docx-3-Unnamed_0
Genes (38): ACTB GZMH PFN1 BICDL1 SH3BGRL3 TMSB4X KLRB1 GZMB LINGO2 FCGR3A MLLT3 HOPX LYN HCST CHST12 KLRD1 RGCC ZNF331 CD44 CD63 MYL12A TMSB10 GNLY NKG7 PRF1 LGALS1 ARPC2 ITGB1 GZMK KLRF1 EFHD2 TYROBP SYNGR1 NCALD FGFBP2 S100A4 ACTG1 AGPAT4

Column: media-2.docx-4-Unnamed_0
Genes (91): ZSWIM6 CXCL3 TCOF1 DUSP1 UBE2R2 MMP19 EIF4E FBXO11 CCDC18 KLF2 ATP2B1 B4GALT1 SIK2 NR4A1 ADAM17 OASL CITED2 CCL3 BTG2 EGR1 TCF7L2 HBEGF LRRC23 IL1RN UBB TEX14 HSPA1A UAP1 CXCL2 IER2 ANKRD28 SHROOM3 INTS6 OTUD1 CXCL8 IL1B DUSP2 DNAJA4 FOS EGR2 STK17B DNAJB1 CCL20 ABL2 HDAC9 SVIL PHLDA1 DENND5A IGFBP2 KLF4 ANXA1 B3GNT5 HSPA1B FABP4 H3-3B KCNE1 CLIC4 RAB7A FOSB TREM1 EREG TNFAIP6 CDKN1A INHBA PPP1R15A NFKBIA HSPH1 PPP1R10 TSC22D2 SGMS2 MCF2L2 ATF3 TNFRSF10B KLHL29 ADIPOR2 SERTAD1 JUN RGCC ATP10A TUBB4B IL1A RND3 NFKBIZ MCEMP1 TNF MACC1 SEMA4A PMAIP1 NFE2L3 DNAJA1 LSAMP

Column: media-2.docx-5-Unnamed_0
Genes (42): PTGES TPSAB1 KCNA5 PRKD1 OR10A4 PPARGC1A GP5 DIPK1B LRRC36 CLEC4C ARHGEF16 ASIP F2RL3 SEZ6 LILRA1 KCNH3 TAL1 MAP1A LILRA5 PPFIA4 LTK FAM227A RIMKLA KRT5 SERPINB10 ADAMTSL3 WNT10A C19orf84 BSPRY VASH2 N4BP3 MAG PACSIN1 SBSPON SHPK CPA3 CLMP CERS4 CASTOR2 EMID1 SCT SMPD3

Column: media-2.docx-6-Unnamed_0
Genes (99): CNN3 SERPINF1 RPL30 C7 RPL34 PCOLCE2 GNG11 RPL31 RPL14 RPS25 MATN2 RPL24 RARRES2 TFPI2 TPT1 DLK1 FGF7 RPL38 RPS4Y1 RPS23 SERPINE2 PMP22 ELN RPL21 ID3 RPL27A RPS3A NPM1 CD36 TMEM176A SELENOP RPS14 TMEM176B HGF PDPN CD9 RPS13 RPL37A LSP1 RPS27A RPS20 HSD17B2 AKR1B1 SEPTIN7 EIF4A2 WNT2 CYTL1 ENPP2 FRZB PHACTR2 TAGLN2 COL15A1 COL3A1 PLAC1 RPS15A RPL7 ANGPTL1 PLP2 TCF21 BST2 RPS8 BMP5 SORBS2 RPS15 UQCRB NUPR1 RPS27 PLA2G2A RPS3 BMP4 CADM3 GPC3 SPARC TSC22D1 EGFL6 RPS28 RPL9 HNRNPA1 RPL32 RPS7 RPL36A FIBIN RPS29 SPX EIF3E HAPLN1 RPL23A RPL35A S100A10 RPL15 GPX3 PITX2 OLFML3 RPS24 PTGDS RPLP2 CFL2 HMGB2 RPL26

Column: media-2.docx-7-Unnamed_0
Genes (97): FBLN1 HSD17B2 CD36 IGFBP4 TAC3 IGFBP1 TMEM176A CYP26B1 FXYD1 CYTL1 NPC2 EGFL6 KRT18 PPDPF CLU OGN ADAMTS1 ALDH1A2 PGRMC2 VAMP2 CD9 WNT2 GPC3 CNN3 HTRA1 MATN2 TMEM98 IGFBP3 SPARC COL1A2 ENPP2 CRABP2 VEGFA RPS4Y1 SERINC1 PLA2G2A PDPN S100A10 SPX TFPI2 TGFBR1 AOC1 EPYC TIMP3 FBN2 TCF21 PPIC IGF2 PRG2 FN1 TGFBI TNFRSF21 TIMP2 DLK1 CRISPLD2 TMEM176B PAPPA ATP2B4 NFE2L1 CD248 VTN GNAS KRT8 PAPPA2 IGFBP2 RARRES2 SERPINE2 COL6A1 PARM1 COL3A1 PRUNE2 CSH1 VAMP8 WNT4 PITX2 JAM2 HAPLN1 CD74 COX16 POLR1F CITED2 LAMP1 SLC25A4 CRLF1 GSTA1 C7 QSOX1 PHACTR2 TAGLN2 IL33R COL1A1 LBH HGF LSP1 PMP22 NOTUM FBLN5

Column: media-2.docx-8-Unnamed_0
Genes (50): FBXO6 HLA-DRB1 GBP1 PLAUR LSP1 CD52 LYZ HLA-DPA1 GBP2 GCHFR SOD2 FGR HLA-DPB1 HLA-DQA1 SLAMF7 RGS1 CAPG HLA-DQB1 HLA-DRA ANKRD22 HLA-DOA HLA-DMA STAT1 HAMP FCN1 APOC1 PLIN2 SSPN CXCL9 CLEC4E CXCL10 CD74 FCGR3A FBP1 CD48 TYMP LAPTM5 HLA-A HLA-DRB5 SELENOP CXCR4 TNFSF13B SIGLEC10 ENO1 CD38 PILRA HLA-DQA2 TREM2 APOBEC3A TAGAP
